Source: Rummagene, which extracts columns of genes from supplementary tables. Genes are given as human symbols even where the study used another organism, and not in the table's order.

Genes (601): AASDHPPT ABCA5 ABL1 ACOT7 ACSL3 ACTR10 ADAM22 ADAM9 ADARB1 ADSS2 AGGF1 AGK AGPS AHNAK AKAP11 AMD1 ANAPC13 ANKRD36 ANKRD46 ANKRD49 ANO3 AP1G1 AP1S2 AP3M2 AP3S1 APOO ARF1 ARFGEF2 ARHGAP1 ARHGAP32 ARHGEF10 ARIH1 ARL8B ARMC8 ARMCX1 ARMCX2 ARMCX5 ATF7IP ATG2B ATG5 ATOX1 ATP2A2 ATP2C1 ATP5F1B ATP5IF1 ATP5MC3 ATP6V1A ATP6V1B2 ATP6V1C1 ATP6V1H ATRN ATRNL1 ATXN7L3B AUH B4GALT6 BABAM2 BACE1 BAG4 BAZ1A BBX BCAS2 BCAT1 BCCIP BFAR BRPF1 BRWD1 BTN3A3 BTRC C10orf88 C5orf15 C5orf22 C6orf62 CAB39 CAMK4 CAMSAP1 CAND1 CANX CAPRIN2 CASD1 CBFB CBR3 CCDC6 CCND2 CCT2 CCT8 CDC27 CDC37L1 CDC42 CDC42EP2 CDC42EP4 CDC7 CDK13 CDK19 CDKN1A CDS2 CDV3 CEBPG CEP350 CFLAR CGRRF1 CHCHD7 CHD1 CHM CLASP2 CLCN4 CLTC CMAS CMTM6 COMMD10 COPS2 COPS5 CPD CPM CPSF6 CREG1 CRYZ CSNK2A2 CSRNP2 CTBP2 CTDSP2 CUL2 CUL3 CUL4B CUX1 CXCL10 CXCR4 CYB5B CYCS CYLD DAAM2 DBT DCUN1D4 DDHD2 DDIT4 DDX10 DDX46 DECR1 DENR DIP2A DIPK1A DLD DMXL2 DNAJA1 DNAJA4 DNAJC10 DNAJC8 DNM1L DNMT3B DOCK3 DOP1A DPAGT1 DUSP1 DYNC1I1 DYNLT3 DYRK1A ECHDC1 EDN1 EED EIF2B2 EIF2S1 EIF2S2 EIF3J EIF5A2 ELOC ELOVL4 ELP4 EMP1 EOLA1 EOLA2 EPHA5 EPS15 ERI2 ETF1 ETNK1 EXOSC9 EXT2 FAM3C FAM53B FASTKD2 FAT1 FECH FEM1C FERRY3 FEZ2 FGFR1 FGFR3 FHL1 FHL2 FKBP1B FOXD1 FOXF1 FOXF2 FOXO1 FRY G3BP2 GABARAPL1 GALC GBE1 GCLM GDE1 GDI2 GET1 GFPT1 GGCT GIT2 GJA1 GLI2 GLO1 GLRX GLRX5 GLS GLS2 GNG12 GOLT1B GOT2 GPN1 GPN3 GRSF1 GTF3C3 HADH HARS2 HAUS2 HIKESHI HIP1 HIPK2 HIVEP2 HLA-E HMGCR HMGCS1 HNRNPA0 HNRNPUL1 HSF2 HSP90AB1 HSPA14 HSPA8 HSPH1 IARS1 ID3 ID4 IDH3A IGF1R IGFBP5 IMPA1 INPP5A IPO5 ITGA6 ITGB5 ITPKB JPT1 JUND KANK1 KARS1 KCTD15 KDELR2 KDM2A KDM5A KDM6B KIF11 KIF5B KLF2 KLHDC2 KPNA1 KPNA3 LAMTOR3 LARP4B LGALS8 LRP10 LRRC59 LTA4H LUC7L3 LYRM1 M6PR MACROH2A1 MAD2L1 MAP2K1 MAP3K20 MAP4 MAP4K3 MAP4K4 MAPK9 MAVS MBD1 MBTPS2 MED13 MED14 MED7 METTL13 MFN1 MICB MITF MKNK2 MLF1 MLLT11 MMD MOCS2 MPHOSPH6 MPPE1 MPPED2 MRPL17 MRPL40 MRPL42 MRPS35 MSH2 MTCH2 MTMR2 MTMR4 MTMR9 MTOR MXI1 MYO10 MYO9A N4BP2L1 NACC2 NAE1 NAP1L2 NAPG NARF NARS1 NAV2 NDFIP1 NDRG4 NDUFA10 NDUFB5 NECAP1 NEDD4L NEK7 NETO2 NFKBIA NIPBL NIPSNAP2 NKTR NMD3 NOAZFP NOLC1 NOTCH1 NOTCH2 NR3C2 NRN1 NRXN3 NSF NUP42 NUP50 OCRL OPA1 ORC3 ORC4 OSBPL11 OTUD3 OXCT1 PAFAH1B1 PAM PANK3 PARP12 PCDH7 PCMT1 PCYOX1L PDCD10 PDCD6IP PDGFRB PDHB PDIA6 PDS5B PER1 PEX19 PFN2 PGD PGRMC2 PHF20L1 PHF21A PHLPP1 PID1 PIGK PIGN PIP4K2C PIP5K1B PKIA PKN2 PLA2G4A PLEKHB2 PLEKHG3 PLPBP PLSCR4 PMS1 POLE3 POLR1F POLR2G POLR3F PPARA PPFIA1 PPID PPIH PPM1A PPP1CB PPP1R12A PPP1R2 PPP1R8 PPP2CA PPP3CB PPP3R1 PPP6C PPT1 PRC1 PRDX3 PRKCE PRPS2 PRR3 PSEN2 PSMA1 PSMA2 PSMB5 PSMD10 PSMD12 PSMD9 PTBP1 PTDSS1 PTMA PTP4A1 PTPN3 QKI R3HDM1 RAB1A RAB27A RABGEF1 RAD23B RAD50 RAD51C RALGAPB RAN RANBP6 RASSF8 RBBP7 RBM12 RCOR3 REEP1 REEP5 RGS1 RHOQ RIOK3 RNF111 RNF128 RNF7 RNMT ROBO1 RPP30 RRAGA RTN3 SAFB2 SAMD4A SAP130 SASH1 SCAF11 SCG2 SCN8A SCYL3 SDCBP SEC61A2 SEC63 SECISBP2L SEH1L SEL1L SEMA6D SET SH3GL2 SLC1A1 SLC25A12 SLC25A32 SLC25A46 SLC30A5 SLC39A9 SLC7A5 SLC9A6 SLCO3A1 SMAD6 SMAP1 SMARCC1 SMARCC2 SMC3 SNAP25 SNAPC5 SNRK SNRPB2 SNRPC SNX4 SORT1 SOX9 SP1 SPATS2L SRP54 SRP72 SRPRB SSBP2 STAU2 STX12 STX6 SUB1 SUZ12 SYNJ1 TAF7 TARBP1 TASP1 TBC1D19 TBC1D9 TBL1X TBP TBPL1 TCERG1 TCF12 TEAD1 TES TFAP2C TGFBR3 THAP10 TIMM17A TJP1 TLK1 TM2D3 TM9SF2 TM9SF3 TMEM126B TMEM135 TMEM14A TMEM168 TMEM183A TMEM33 TMEM70 TNFRSF10B TNFRSF1A TNFRSF21 TNPO1 TNS3 TOB2 TPM1 TRA2B TRAPPC4 TRIAP1 TRIM36 TRIM37 TRIP10 TSC1 TSLIG3A TSPAN13 TUBB TUSC3 TXNRD1 UAP1 UBE2A UBE2D1 UBE2D2 UBE2E3 UBE2G1 UBE2N UBE2V2 UBL3 UBN1 UBR7 UBXN2B UNC5B UNG UQCR10 UQCRC2 USP25 USP34 USP53 UTP11 UTP25 VAMP4 VCAN VEZF1 VLDLR VPS33B VPS35 VPS45 VTI1B WARS1 WASF1 WASF2 WASHC5 WBP11 WDFY3 WDR33 WDR37 WNK1 WSB2 WWC1 WWC3 WWTR1 XK YARS2 YIPF5 YTHDF2 YWHAE ZBTB11 ZBTB20 ZC3HAV1 ZCCHC24 ZDHHC17 ZFHX3 ZFP36L2 ZNF160 ZNF395 ZNHIT3
Column: Table_4.XLSX-Sheet1-mRNA
Caption: in circRNA KIAA1586 were shown in Figure 2 and details can be seen in **Supplementary File 4**  The circRNA KIAA1586-associated ceRNAs  Click here for additional data file

Genes (1352): AARS1 AASDHPPT ABCA5 ABCC1 ABHD17B ABL1 ABRAXAS2 ABT1 ACACB ACBD6 ACOT7 ACP1 ACSL3 ACTR10 ACTR2 ACTR5 ACTR6 ADAM22 ADAM9 ADARB1 ADD3 ADK ADPGK ADSS2 AFF3 AGGF1 AGK AGPS AGTPBP1 AHI1 AHNAK AIMP2 AKAP11 AKR1A1 AKTIP ALG8 AMD1 AMOTL2 ANAPC10 ANAPC13 ANKH ANKIB1 ANKMY2 ANKRD17 ANKRD26 ANKRD28 ANKRD36 ANKRD46 ANKRD49 ANO3 ANP32B ANXA7 AP1G1 AP1S1 AP1S2 AP3M2 AP3S1 APH1A APOO ARC ARF1 ARFGEF1 ARFGEF2 ARHGAP1 ARHGAP32 ARHGAP35 ARHGEF10 ARID1B ARIH1 ARL8B ARMC8 ARMC9 ARMCX1 ARMCX2 ARMCX5 ARPC1A ARPC1B ASB3 ASH1L ASH2L ATAD5 ATF7IP ATG2B ATG5 ATL2 ATM ATOX1 ATP2A2 ATP2B1 ATP2C1 ATP5F1B ATP5F1C ATP5IF1 ATP5MC3 ATP5MJ ATP5PB ATP5PF ATP6V0B ATP6V1A ATP6V1B2 ATP6V1C1 ATP6V1D ATP6V1H ATP7A ATP8B1 ATR ATRN ATRNL1 ATXN10 ATXN7L3B AUH B3GALNT1 B4GALT6 BABAM2 BACE1 BACH1 BAG4 BARD1 BAZ1A BAZ1B BBS1 BBX BCAS2 BCAT1 BCCIP BCKDHA BCL6 BCL7B BET1 BEX4 BFAR BID BIRC3 BIRC6 BLVRB BMPR2 BPGM BPNT2 BPTF BRIP1 BRPF1 BRWD1 BTBD7 BTN3A3 BTRC BUD23 BUD31 C10orf88 C11orf58 C19orf53 C1QBP C1orf50 C5orf15 C5orf22 C6orf120 C6orf62 CAB39 CACYBP CAMK4 CAMSAP1 CAND1 CANX CAPRIN2 CASD1 CAVIN1 CBFB CBR1 CBR3 CCDC25 CCDC6 CCDC90B CCDC91 CCNA1 CCND2 CCNY CCT2 CCT6A CCT8 CD53 CDC27 CDC37 CDC37L1 CDC40 CDC42 CDC42EP2 CDC42EP4 CDC7 CDH13 CDK11A CDK13 CDK14 CDK19 CDK2AP1 CDK6 CDKN1A CDS2 CDV3 CEBPD CEBPG CEP350 CEP85 CEPT1 CETN2 CFL1 CFLAR CGRRF1 CHCHD3 CHCHD7 CHD1 CHD4 CHD9 CHEK2 CHM CIC CISH CLASP2 CLCN4 CLN8 CLTC CMAS CMTM6 CNIH4 CNNM3 CNOT11 CNOT7 CNPY2 CNPY3 COIL COLEC12 COMMD10 COPS2 COPS4 COPS5 COPS8 CORO1C COX11 COX5A COX5B COX7B COX7C COX8A COXFA4 CPD CPM CPNE1 CPSF6 CRBN CREB3L2 CREBBP CREG1 CRISPLD2 CRMP1 CRYZ CSDE1 CSE1L CSNK1G3 CSNK2A1 CSNK2A2 CSRNP2 CSTF1 CSTF3 CTBP1 CTBP2 CTDP1 CTDSP1 CTDSP2 CUEDC1 CUL1 CUL2 CUL3 CUL4B CUTC CUX1 CXCL10 CXCL2 CXCR4 CYB5B CYCS CYLD CYP4F3 CZIB DAAM1 DAAM2 DAD1 DAZAP1 DBT DCAF6 DCP2 DCTN3 DCUN1D4 DDHD2 DDIT4 DDX10 DDX46 DECR1 DENR DHCR24 DHRS4 DHX15 DHX29 DHX57 DIP2A DIPK1A DLD DLG3 DMXL2 DNAAF5 DNAJA1 DNAJA4 DNAJC10 DNAJC16 DNAJC6 DNAJC8 DNM1L DNMT3B DNTTIP2 DOCK3 DOLK DOP1A DPAGT1 DSPP DSTN DUS4L DUSP1 DUSP4 DYNC1I1 DYNC2H1 DYNLT3 DYRK1A DYRK4 ECHDC1 ECHDC2 EDC3 EDN1 EED EEF1E1 EEF2 EGR1 EHMT1 EIF2AK1 EIF2AK3 EIF2B1 EIF2B2 EIF2S1 EIF2S2 EIF3J EIF3M EIF4E3 EIF5A2 ELK1 ELK4 ELOC ELOVL4 ELP1 ELP3 ELP4 EMB EMP1 ENOPH1 ENTPD4 EOLA1 EOLA2 EPB41L3 EPC2 EPCAM EPHA3 EPHA5 EPS15 EPS8 ERI2 ERP29 ETF1 ETFA ETNK1 EXOC2 EXOSC10 EXOSC5 EXOSC9 EXT2 EZH1 EZR FAF1 FAM114A1 FAM120A FAM120B FAM3C FAM50B FAM53B FANCB FANCD2 FASTKD2 FASTKD3 FAT1 FAT3 FBXO22 FBXO31 FBXO34 FCGR2A FCHSD2 FECH FEM1C FERRY3 FEZ2 FGF13 FGFR1 FGFR3 FHL1 FHL2 FHOD3 FIG4 FKBP1B FNBP1 FNDC3B FNDC4 FOXD1 FOXF1 FOXF2 FOXO1 FRY FTSJ1 FUS FYCO1 G3BP2 GABARAPL1 GABARAPL2 GABRG2 GALC GAPDH GBE1 GBP1 GCLM GDAP1 GDE1 GDI2 GEMIN8 GET1 GFM1 GFPT1 GGCT GGCX GHITM GIT2 GJA1 GLCCI1 GLI2 GLO1 GLRX GLRX5 GLS GLS2 GMPS GNB4 GNG12 GNPAT GNPDA1 GOLGA8A GOLGA8B GOLT1B GORAB GOT1 GOT2 GPHN GPN1 GPN3 GPNMB GPSM2 GRPEL1 GRSF1 GSS GSTA4 GTF3C3 GTPBP4 GTSE1 GUCY1B1 H2AC11 H2AC14 H2BC12 H3C4 HABP4 HADH HARS2 HAUS2 HCCS HDAC1 HDAC7 HEATR1 HECA HELLS HERC1 HERC5 HES1 HEXB HIKESHI HIP1 HIPK2 HIPK3 HIVEP2 HLA-DQB1 HLA-E HMG20A HMGCR HMGCS1 HMGN4 HNRNPA0 HNRNPC HNRNPUL1 HPF1 HPRT1 HSBP1 HSD17B11 HSD17B7 HSF2 HSP90AB1 HSPA12A HSPA14 HSPA8 HSPH1 HTRA2 HUWE1 HYAL1 IARS1 IARS2 ID3 ID4 IDH3A IER3IP1 IFNAR2 IFNGR2 IFT38 IFT52 IGF1R IGF2BP2 IGFBP5 IL1R1 IL6R IMMT IMPA1 INA ING1 INPP5A INPP5F INSIG2 INSR INTS2 IPO5 IQGAP1 IRAK1 ISCA1 ISY1 ITCH ITFG1 ITGA5 ITGA6 ITGB5 ITPKB JAK1 JPT1 JUND KANK1 KARS1 KCND3 KCTD15 KDELR2 KDM2A KDM5A KDM6B KHDC4 KHDRBS1 KIAA0930 KIAA1586 KIF11 KIF13B KIF14 KIF5B KIFAP3 KLF15 KLF2 KLHDC2 KLHL12 KLHL24 KPNA1 KPNA3 KPNA5 KYAT3 LAMB1 LAMP1 LAMTOR3 LAPTM4B LARP4B LCMT2 LDHA LDLRAD4 LEF1 LETMD1 LGALS8 LIMK2 LMNB2 LMTK2 LPP LRP10 LRP2BP LRRC20 LRRC47 LRRC59 LRRC8B LRRFIP1 LSM1 LSM12 LSM4 LTA4H LUC7L3 LYRM1 LZTFL1 M6PR MACROH2A1 MAD2L1 MAD2L1BP MAEA MAK16 MAML1 MAN2B2 MAP1LC3B MAP2K1 MAP3K20 MAP4 MAP4K3 MAP4K4 MAPK9 MAPKAP1 MAPKAPK3 MAPKBP1 MARK4 MAT2B MATR3 MAVS MBD1 MBNL1 MBOAT2 MBTPS2 MCM4 MCM6 MCTP2 ME2 MEAF6 MECOM MED13 MED13L MED14 MED17 MED21 MED7 METTL13 METTL3 MFF MFN1 MGA MGAT5 MIB1 MICB MID1IP1 MIGA1 MINDY3 MITF MKNK2 MKRN1 MKRN2 MLF1 MLLT11 MMD MOCS2 MPHOSPH6 MPPE1 MPPED2 MPV17 MRPL17 MRPL18 MRPL24 MRPL40 MRPL42 MRPL9 MRPS14 MRPS28 MRPS35 MRTO4 MSH2 MTCH2 MTMR2 MTMR4 MTMR9 MTNAP1 MTO1 MTOR MTX1 MTX2 MVK MXI1 MYD88 MYH10 MYO10 MYO1C MYO9A N4BP2L1 NACC2 NAE1 NAP1L2 NAPG NARF NARS1 NARS2 NAV2 NBEA NDC80 NDFIP1 NDRG4 NDUFA10 NDUFA6 NDUFAB1 NDUFB2 NDUFB5 NDUFC2 NDUFS4 NECAP1 NECAP2 NEDD4L NEK7 NETO2 NEU1 NFATC3 NFKBIA NFU1 NFX1 NIPA2 NIPBL NIPSNAP2 NIPSNAP3A NKAPD1 NKTR NLGN1 NMD3 NOAZFP NOL12 NOLC1 NOP56 NOTCH1 NOTCH2 NOTCH3 NPEPPS NR1D2 NR3C1 NR3C2 NRBF2 NRN1 NRXN3 NSD2 NSF NSUN2 NUDT11 NUP205 NUP42 NUP50 OAT OBI1 OCIAD1 OCRL OGA OGFOD1 OPA1 ORAI2 ORAI3 ORC3 ORC4 ORC5 OSBPL11 OTUD3 OXA1L OXCT1 PACS2 PAFAH1B1 PAICS PAK1 PAM PAN3 PANK3 PAQR5 PARP1 PARP12 PARP16 PARP2 PARPBP PBXIP1 PCCA PCDH7 PCDH9 PCGF2 PCID2 PCMT1 PCMTD1 PCNP PCNT PCSK5 PCYOX1L PDCD10 PDCD6IP PDE4B PDE4C PDGFRB PDHB PDHX PDIA3 PDIA4 PDIA6 PDK3 PDLIM1 PDLIM5 PDS5A PDS5B PDZRN3 PER1 PEX11B PEX19 PEX26 PFDN1 PFKFB3 PFKM PFN2 PGAP6 PGCKA1 PGD PGK1 PGM3 PGRMC1 PGRMC2 PHACTR4 PHF1 PHF20L1 PHF21A PHIP PHKB PHLPP1 PHLPP2 PHTF1 PHYKPL PID1 PIGK PIGN PIGP PIK3CB PIK3R4 PIP4K2C PIP5K1B PITRM1 PKIA PKN2 PLA2G4A PLCL2 PLEKHB2 PLEKHG3 PLEKHM3 PLPBP PLSCR4 PMS1 PNISR PNMA1 PNMA8A PNPLA4 POLB POLE3 POLR1B POLR1F POLR2G POLR2K POLR3F POLR3H POP7 PPARA PPCS PPFIA1 PPID PPIH PPM1A PPM1E PPP1CB PPP1R12A PPP1R13L PPP1R2 PPP1R8 PPP2CA PPP3CB PPP3R1 PPP6C PPT1 PPWD1 PRC1 PRDX3 PRKCE PRMT5 PROS1 PRPF39 PRPF4 PRPS2 PRR11 PRR3 PRSS16 PSEN2 PSIP1 PSMA1 PSMA2 PSMB2 PSMB5 PSMC6 PSMD1 PSMD10 PSMD12 PSMD13 PSMD14 PSMD9 PSME1 PSME3 PSME3IP1 PSMG2 PSPC1 PTBP1 PTDSS1 PTMA PTP4A1 PTP4A2 PTPN3 PTRH2 PTTG1IP PUM1 QKI R3HDM1 RAB11A RAB1A RAB20 RAB27A RAB2A RAB3B RAB5IF RAB6A RAB7A RABGEF1 RAD23B RAD50 RAD51C RAE1 RAI14 RALB RALGAPB RALGDS RAN RANBP6 RANBP9 RARS1 RASA1 RASGRP3 RASSF8 RBBP7 RBL1 RBM12 RBM39 RCAN1 RCL1 RCOR3 REEP1 REEP5 RERE REXO2 RFX5 RGS1 RHOF RHOQ RIOK3 RMND1 RNASEH2B RNF103 RNF111 RNF128 RNF13 RNF213 RNF4 RNF7 RNF8 RNMT ROBO1 RPGRIP1L RPL15 RPL26L1 RPP30 RPRD1A RRAGA RRP1B RSF1 RTN3 RTN4 RWDD1 SAFB2 SAMD4A SAP130 SASH1 SCAF11 SCAF8 SCAP SCARA3 SCCPDH SCG2 SCMH1 SCN8A SCRN3 SCYL3 SDC4 SDCBP SDHAF2 SDHD SEC11A SEC22A SEC22B SEC31A SEC61A2 SEC61G SEC62 SEC63 SECISBP2 SECISBP2L SEH1L SEL1L SELPLG SEMA4C SEMA6D SENP6 SEPHS2 SERPINE2 SERPINI1 SET SETD7 SFMBT2 SGCE SH3BGRL SH3GL2 SHPRH SHQ1 SIAH2 SIMC1 SIN3A SIRT3 SIVA1 SKP1 SLBP SLC12A7 SLC16A6 SLC1A1 SLC20A2 SLC22A3 SLC25A12 SLC25A3 SLC25A32 SLC25A4 SLC25A46 SLC25A5 SLC2A1 SLC2A13 SLC30A5 SLC35A5 SLC35E1 SLC35E2B SLC35E3 SLC37A3 SLC39A9 SLC43A3 SLC5A3 SLC6A15 SLC71A1 SLC7A5 SLC9A6 SLCO3A1 SMAD2 SMAD6 SMAP1 SMARCC1 SMARCC2 SMC3 SMU1 SNAP25 SNAP91 SNAPC5 SNRK SNRPB2 SNRPC SNRPD3 SNX10 SNX14 SNX2 SNX3 SNX4 SOD1 SORT1 SOX9 SP1 SP110 SP140 SP140L SPATS2L SPCS1 SPECC1 SPIRE1 SRP54 SRP72 SRPRB SRRM2 SRSF5 SRSF6 SS18L2 SSBP2 STAT1 STAU2 STIL STRBP STS STT3B STX12 STX6 STX7 SUB1 SUCLA2 SUMO1 SUPT16H SUPT4H1 SUZ12 SYN2 SYNJ1 TAF4 TAF7 TAF9 TAOK1 TARBP1 TASOR2 TASP1 TBC1D19 TBC1D9 TBCE TBCEL TBK1 TBL1X TBP TBPL1 TBX3 TCERG1 TCF12 TCF7L1 TCP1 TEAD1 TERF2IP TES TFAP2C TFEB TGFB1I1 TGFBR3 THAP10 TIMM17A TIMM50 TJAP1 TJP1 TLK1 TM2D3 TM9SF2 TM9SF3 TM9SF4 TMCC1 TMED2 TMEM126B TMEM131L TMEM135 TMEM14A TMEM165 TMEM168 TMEM177 TMEM181 TMEM183A TMEM208 TMEM209 TMEM33 TMEM50A TMEM70 TMEM97 TMOD1 TMOD2 TNFRSF10B TNFRSF1A TNFRSF1B TNFRSF21 TNPO1 TNS1 TNS3 TOB2 TOMM70 TOPBP1 TPM1 TRA2B TRAPPC4 TRIAP1 TRIM27 TRIM32 TRIM36 TRIM37 TRIM38 TRIOBP TRIP10 TRPM7 TSC1 TSG101 TSLIG3A TSPAN13 TSPAN3 TTC19 TTC7A TUB TUBA1B TUBB TUBB3 TUBG1 TUBGCP3 TUBGCP4 TULP3 TUSC3 TXNDC15 TXNDC9 TXNL1 TXNRD1 TYRP1 UAP1 UBA52 UBC UBE2A UBE2D1 UBE2D2 UBE2E3 UBE2G1 UBE2N UBE2V2 UBL3 UBN1 UBN2 UBQLN1 UBQLN4 UBR5 UBR7 UBXN2B UBXN8 UCHL3 UCHL5 UCK2 UGGT1 UNC5B UNG UQCR10 UQCRC2 UQCRFS1 UQCRH UQCRQ USO1 USP1 USP25 USP32 USP34 USP48 USP53 USP8 UTP11 UTP25 UTRN UXS1 VAMP4 VAMP7 VASP VBP1 VCAM1 VCAN VCPIP1 VDAC1 VDAC2 VEZF1 VKORC1L1 VLDLR VPS33B VPS35 VPS41 VPS45 VPS53 VRK1 VTI1B WARS1 WASF1 WASF2 WASHC3 WASHC5 WBP11 WDFY3 WDR33 WDR37 WDR48 WNK1 WSB2 WTAP WWC1 WWC3 WWTR1 XK XRCC5 YARS1 YARS2 YIPF5 YLPM1 YTHDF1 YTHDF2 YWHAE YWHAZ ZBTB11 ZBTB20 ZC3H7B ZC3HAV1 ZCCHC24 ZDHHC17 ZEB1 ZFAND6 ZFHX3 ZFP36L2 ZHX2 ZIC1 ZMYM4 ZMYND8 ZNF138 ZNF160 ZNF226 ZNF23 ZNF239 ZNF264 ZNF394 ZNF395 ZNF415 ZNF440 ZNF512 ZNF529 ZNF544 ZNF573 ZNF586 ZNF609 ZNF780B ZNF827 ZNHIT3 ZRANB1 ZWILCH ZWINT
Column: Table_3.XLSX-Sheet1-KIAA1586
Caption: nodes including 276 circRNAs, 14 miRNAs and 1,117 mRNAs in the ADcirCeNET (details see **Supplementary File 3**)  The AD-related circRNA-associated ceRNA network  Click here for additional data file

Genes (1839): AARSD1 AASDHPPT ABCA5 ABCA8 ABL1 ABRAXAS2 ABT1 ACACB ACADS ACKR3 ACO2 ACOT7 ACOT8 ACP1 ACSF2 ACSL3 ACSM5 ACTL6B ACTMAP ACTN2 ACTR10 ACTR5 ACTR6 ACYP2 ADAM22 ADAM23 ADAM9 ADARB1 ADD3 ADGRL4 ADK ADSL ADSS2 AEBP1 AFF3 AGGF1 AGK AGO3 AGPS AGTPBP1 AHI1 AHNAK AHSA1 AIMP2 AJAP1 AK5 AKAP11 AKAP6 AKTIP ALAS1 ALG8 ALG9 ALKBH1 ALMS1 AMD1 AMOTL2 ANAPC1 ANAPC10 ANAPC13 ANGPT1 ANGPTL4 ANKH ANKMY2 ANKRD26 ANKRD34C ANKRD36 ANKRD46 ANKRD49 ANO3 ANP32B ANXA7 AP1G1 AP1S1 AP1S2 AP2S1 AP3M2 AP3S1 AP5M1 APEX1 APH1A APIP APLNR APOC1 APOL3 APOO AQP1 ARAP1 ARC ARF1 ARFGEF1 ARFGEF2 ARHGAP1 ARHGAP32 ARHGAP45 ARHGEF10 ARHGEF10L ARHGEF40 ARHGEF9 ARIH1 ARL8B ARMC8 ARMC9 ARMCX1 ARMCX2 ARMCX4 ARMCX5 ARPC1A ARPC1B ARPC5L ASCL1 ASH2L ASMTL ASNS ASPSCR1 ATF7IP ATG101 ATG2B ATG3 ATG5 ATIC ATOX1 ATP2A2 ATP2C1 ATP5F1A ATP5F1B ATP5F1C ATP5IF1 ATP5MC3 ATP5MF ATP5MJ ATP5PB ATP5PF ATP5PO ATP6V0B ATP6V1A ATP6V1B2 ATP6V1C1 ATP6V1D ATP6V1E1 ATP6V1G2 ATP6V1H ATP8B1 ATR ATRAID ATRN ATRNL1 ATXN10 ATXN7L3B AUH B3GALNT1 B4GALT6 BABAM2 BACE1 BAG4 BAZ1A BBX BCAS2 BCAS3 BCAT1 BCCIP BCL6 BCL7B BEND5 BET1 BEX3 BEX4 BFAR BFSP1 BGN BID BLVRA BLVRB BMPR2 BPGM BPHL BPNT2 BRPF1 BRWD1 BTN3A3 BTRC BUD23 BUD31 C10orf88 C11orf58 C11orf71 C12orf43 C17orf75 C19orf53 C1GALT1C1 C1QBP C1orf50 C2CD5 C5orf15 C5orf22 C6orf120 C6orf62 CA10 CAB39 CACFD1 CACYBP CADPS CALB1 CAMK1G CAMK4 CAMSAP1 CAND1 CANX CAPN3 CAPRIN2 CARTPT CASD1 CASKIN2 CASP6 CAVIN1 CBFB CBR1 CBR3 CCDC25 CCDC6 CCDC82 CCDC90B CCDC91 CCKBR CCNA1 CCND2 CCNH CCPG1 CCSER2 CCT2 CCT4 CCT5 CCT6A CCT7 CCT8 CD200 CD22 CDC27 CDC37 CDC37L1 CDC40 CDC42 CDC42EP2 CDC42EP4 CDC7 CDH12 CDH13 CDH9 CDK13 CDK19 CDK20 CDK2AP1 CDK7 CDKL1 CDKL2 CDKN1A CDS2 CDV3 CEBPD CEBPG CEP104 CEP15 CEP350 CEPT1 CETN2 CFAP20 CFAP298 CFAP68 CFI CFLAR CGRRF1 CHAF1B CHCHD2 CHCHD3 CHCHD7 CHD1 CHD4 CHGB CHM CHTOP CIAPIN1 CIC CISD1 CISH CITED1 CLASP2 CLBA1 CLCN4 CLDN15 CLDN5 CLGN CLN8 CLPP CLTC CMAS CMC2 CMTM6 CNNM3 CNOT7 CNOT9 CNPY2 CNR1 CNTRL COA3 COG7 COIL COL11A1 COL1A2 COL5A3 COLEC12 COMMD10 COPS2 COPS3 COPS4 COPS5 COPS8 COQ3 COQ6 COX11 COX17 COX5A COX5B COX6C COX7B COX7C COX8A COXFA4 CPD CPM CPSF6 CRBN CREB3L2 CREBBP CREG1 CRISPLD2 CRMP1 CRNKL1 CRTAM CRTAP CRYM CRYZ CSE1L CSF1R CSNK2A1 CSNK2A2 CSPG4 CSRNP2 CSTF1 CTBP2 CTDSP1 CTDSP2 CTPS1 CUEDC1 CUEDC2 CUL1 CUL2 CUL3 CUL4B CUTC CUX1 CXCL10 CXCL2 CXCR4 CYB5B CYC1 CYCS CYLD CYP2R1 CYRIA CZIB DAAM2 DAD1 DAZAP1 DBT DCLRE1A DCTN3 DCUN1D2 DCUN1D4 DDHD2 DDIT4 DDR1 DDT DDX10 DDX25 DDX46 DDX47 DECR1 DENR DGKB DGKG DGUOK DHCR24 DHPS DHRS7B DHX15 DHX16 DHX29 DHX57 DIMT1 DIP2A DIPK1A DLD DLG3 DLGAP1 DLGAP2 DMXL2 DNAAF11 DNAJA1 DNAJA4 DNAJC10 DNAJC6 DNAJC8 DNM1L DNMT3B DNPH1 DNTTIP2 DOCK3 DOK5 DOLK DOP1A DPAGT1 DPP6 DSPP DSTN DUS4L DUSP1 DUSP12 DUSP4 DYNC1I1 DYNC1I2 DYNC1LI1 DYNC2H1 DYNC2I1 DYNLT3 DYRK1A DYRK4 DZANK1 DZIP3 E4F1 EBNA1BP2 EBP ECHDC1 ECHDC2 ECHS1 ECM2 EDN1 EDRF1 EED EEF1AKMT2 EEF1D EEF1E1 EFEMP2 EFHD1 EGR1 EIF2AK1 EIF2B1 EIF2B2 EIF2B3 EIF2S1 EIF2S2 EIF3D EIF3J EIF3K EIF3M EIF4A3 EIF5A2 EIF6 ELK1 ELOC ELOVL4 ELP1 ELP4 EMC1 EMC3 EMC7 EMC8 EMC9 EMID1 EMP1 ENDOG ENO2 ENOPH1 ENTPD2 ENTPD4 ENY2 EOLA1 EOLA2 EPB41L3 EPCAM EPHA3 EPHA5 EPHX2 EPS15 EPS8 ERBIN ERC2 ERCC3 ERI2 ERO1A ERO1B ERP29 ETF1 ETFA ETFDH ETNK1 EXOC2 EXOG EXOSC4 EXOSC5 EXOSC9 EXT2 EZR F8 FABP3 FAF1 FAM114A1 FAM149B1 FAM162A FAM216A FAM234B FAM3C FAM50B FAM53B FAR2 FARSA FASTKD2 FASTKD3 FAT1 FBXL2 FBXO22 FBXO31 FBXO9 FBXW12 FBXW4 FCGRT FCHSD2 FECH FEM1C FEN1 FERRY3 FEZ2 FGD2 FGF12 FGF13 FGFR1 FGFR3 FGR FH FHL1 FHL2 FHOD3 FIG4 FKBP1B FLNA FNBP1 FNDC4 FOXD1 FOXF1 FOXF2 FOXO1 FRY FTSJ1 FUS FYCO1 G3BP2 GABARAPL1 GABARAPL2 GABRA4 GABRA5 GABRB3 GABRD GABRG2 GAD1 GADD45GIP1 GALC GAPDH GARNL3 GAS2L1 GATB GBE1 GBP1 GCAT GCLM GDAP1 GDAP1L1 GDE1 GDI2 GEMIN8 GET1 GFAP GFM1 GFPT1 GGCT GGCX GGH GHITM GIMAP5 GIN1 GIT2 GJA1 GK3 GLI2 GLO1 GLOD4 GLRB GLRX GLRX5 GLS GLS2 GLT8D1 GMPR2 GNG12 GNL2 GNPAT GNPDA1 GOLGA8A GOLGA8B GOLT1B GOT1 GOT2 GPER1 GPHN GPN1 GPN3 GPNMB GPR22 GPR4 GPS1 GRIA1 GRIA4 GRIN1 GRIN2A GRM1 GRM7 GRPEL1 GRSF1 GSAP GSPT2 GSS GSTA4 GTF2B GTF2E2 GTF3C3 GTPBP4 GTSE1 GUCY1B1 HABP4 HACD3 HADH HAGH HARS2 HAUS2 HAX1 HCCS HDAC1 HDAC7 HEATR1 HERC1 HES1 HEXB HIF3A HIKESHI HINT1 HIP1 HIPK2 HIVEP2 HLA-DQB1 HLA-E HMG20A HMGCR HMGCS1 HMGN4 HMOX2 HNRNPA0 HNRNPC HNRNPDL HNRNPUL1 HOPX HPF1 HPRT1 HSBP1 HSD17B11 HSD17B7 HSF2 HSP90AB1 HSPA12A HSPA14 HSPA8 HSPA9 HSPB3 HSPH1 HTRA2 HUWE1 HYAL1 IARS1 IARS2 ICA1 ICE1 ID3 ID4 IDH3A IDH3B IDH3G IER3IP1 IFITM1 IFNAR2 IFT22 IFT38 IFT52 IGF1R IGF2BP2 IGFBP5 IGSF9B IL10RA IL13RA2 IL1R1 IL4R IL6R ILF2 IMMT IMP4 IMPA1 IMPDH2 INA ING1 INPP5A INPP5F INPPL1 INSIG2 IPO5 IRAG2 IRAK1 ISCA1 ITFG1 ITGA10 ITGA5 ITGA6 ITGA7 ITGB5 ITIH5 ITPKB JAK1 JPT1 JUND KANK1 KANK2 KARS1 KAT6A KAT7 KCNA1 KCNAB1 KCND2 KCND3 KCNE4 KCNF1 KCNJ14 KCNJ16 KCNV1 KCTD15 KDELR2 KDM1A KDM2A KDM5A KDM6B KHDRBS1 KHK KIAA0319 KIAA0930 KIAA1549L KIF11 KIF13B KIF5B KIFAP3 KIFBP KLF15 KLF2 KLHDC2 KLHL12 KLHL24 KLHL7 KPNA1 KPNA3 KYAT3 LAGE3 LAMB1 LAMB2 LAMTOR2 LAMTOR3 LAP3 LAPTM4B LARGE1 LARP4B LCMT2 LDB2 LDHA LEF1 LETMD1 LFNG LGALS8 LGI1 LGMN LIMK2 LPAR4 LPP LRP10 LRP2BP LRRC20 LRRC32 LRRC47 LRRC49 LRRC59 LRRC8B LRRFIP1 LSM1 LSM12 LSM4 LSM7 LTA4H LUC7L3 LYRM1 LZTFL1 M6PR MACF1 MACROH2A1 MAD2L1 MAD2L1BP MAEA MAFF MAGEH1 MAGEL2 MAGOH MAK16 MAML1 MAN2B2 MAP1LC3B MAP2K1 MAP2K5 MAP3K20 MAP4 MAP4K3 MAP4K4 MAPK10 MAPK8 MAPK9 MAPKAPK3 MAPKBP1 MAT2B MATR3 MAVS MBD1 MBD3 MBTPS2 MCCC1 MCF2 MCM4 MCM6 MCM7 MCTS1 MDH1 MDH2 ME2 ME3 MEAF6 MECOM MECR MED13 MED13L MED14 MED17 MED21 MED7 METRN METTL13 METTL3 METTL5 MFF MFN1 MGST3 MICB MICU1 MID1IP1 MINDY1 MINDY3 MIPEP MITF MKKS MKNK2 MKRN1 MKRN2 MLC1 MLF1 MLLT11 MMADHC MMD MOAP1 MOB4 MOCS2 MOXD1 MPC2 MPHOSPH10 MPHOSPH6 MPP1 MPP3 MPPE1 MPPED2 MPV17 MRM2 MRPL11 MRPL15 MRPL16 MRPL17 MRPL18 MRPL22 MRPL24 MRPL3 MRPL40 MRPL42 MRPL46 MRPL58 MRPL9 MRPS12 MRPS14 MRPS15 MRPS22 MRPS28 MRPS30 MRPS35 MRPS7 MRTO4 MSH2 MSX1 MT1G MT1M MTARC2 MTCH2 MTCL1 MTERF3 MTHFD1 MTMR2 MTMR4 MTMR9 MTO1 MTOR MTX2 MVB12B MVK MXD4 MXI1 MYBPC1 MYD88 MYG1 MYH10 MYO10 MYO1C MYO9A MYOM1 MYRF N4BP2L1 NACC2 NAE1 NAIP NANS NAP1L2 NAP1L3 NAPG NARF NARS1 NARS2 NAV2 NBEA NDC1 NDE1 NDFIP1 NDN NDRG4 NDUFA10 NDUFA2 NDUFA6 NDUFA7 NDUFA8 NDUFA9 NDUFAB1 NDUFAF1 NDUFAF4 NDUFB1 NDUFB11 NDUFB2 NDUFB4 NDUFB5 NDUFB6 NDUFC1 NDUFC2 NDUFS2 NDUFS4 NDUFV1 NECAP1 NECAP2 NECTIN3 NEDD4L NEDD8 NEFM NEK7 NELFA NELL1 NES NETO2 NEU1 NEUROD6 NFASC NFATC4 NFKBIA NFKBIE NFU1 NHP2 NIF3L1 NIPA2 NIPBL NIPSNAP1 NIPSNAP2 NIPSNAP3B NIT2 NKAPD1 NKTR NKX2-2 NLGN1 NMD3 NME1 NME7 NMNAT2 NOAZFP NOL7 NOLC1 NOP10 NOP16 NOP56 NOTCH1 NOTCH2 NOTCH3 NPAS3 NPEPPS NPRL2 NPTX2 NPY NQO2 NR3C2 NRBF2 NRN1 NRXN3 NSDHL NSF NSG2 NSL1 NSUN6 NTAQ1 NTHL1 NUDT11 NUDT18 NUDT2 NUDT4 NUDT9 NUMA1 NUP155 NUP42 NUP50 NUP85 OAT OCLN OCRL OGA OGFOD1 OPA1 OPTN ORAI2 ORAI3 ORC3 ORC4 ORC5 ORMDL2 OSBPL11 OSTF1 OTUD3 OXA1L OXCT1 P2RX5 P4HTM PACRG PACS2 PAFAH1B1 PAGR1 PAICS PAK1 PAM PANK3 PANK4 PAQR5 PAQR6 PARK7 PARN PARP1 PARP12 PARP2 PARP3 PARP8 PARPBP PBXIP1 PCBP4 PCCA PCCB PCDH7 PCDH8 PCGF2 PCID2 PCLO PCMT1 PCNP PCNT PCOLCE PCP4 PCSK5 PCYOX1L PDCD10 PDCD5 PDCD6IP PDE4B PDE4C PDE6D PDGFRB PDGFRL PDHA1 PDHB PDIA3 PDIA6 PDK3 PDLIM1 PDLIM2 PDS5B PDZK1 PDZRN3 PECAM1 PER1 PEX1 PEX11B PEX19 PEX7 PFDN1 PFDN4 PFKFB3 PFKM PFN2 PGCKA1 PGD PGF PGK1 PGM3 PGRMC1 PGRMC2 PHB1 PHC1 PHF1 PHF20L1 PHF21A PHLPP1 PHTF1 PID1 PIEZO2 PIGC PIGK PIGN PIGP PIK3CB PIK3R4 PINK1 PIP4K2C PIP5K1B PITRM1 PJA1 PKIA PKN2 PLA2G4A PLAAT1 PLCL2 PLEC PLEKHB2 PLEKHG3 PLGRKT PLIN3 PLPBP PLSCR4 PLXNB1 PLXNB2 PMP2 PMPCB PMS1 PNKP PNMA1 PNMA3 PNMA8A PNPLA4 PODNL1 PODXL2 POLB POLE3 POLR1B POLR1F POLR2G POLR2K POLR3B POLR3E POLR3F POP5 POP7 POPDC3 POR PPA1 PPARA PPCS PPEF1 PPFIA1 PPFIBP1 PPID PPIH PPIP5K1 PPM1A PPM1E PPP1CB PPP1R12A PPP1R13L PPP1R2 PPP1R7 PPP1R8 PPP2CA PPP2R2B PPP2R3C PPP3CB PPP3R1 PPP6C PPT1 PPWD1 PQBP1 PRAF2 PRC1 PRDX3 PREP PRKAG1 PRKCE PRKG1 PRMT5 PRMT7 PRMT8 PROS1 PRPF4 PRPH2 PRPS2 PRR11 PRR3 PRSS16 PRSS3 PSEN2 PSENEN PSIP1 PSMA1 PSMA2 PSMA3 PSMA5 PSMA7 PSMB2 PSMB3 PSMB4 PSMB5 PSMB6 PSMB7 PSMC2 PSMC4 PSMC6 PSMD1 PSMD10 PSMD12 PSMD13 PSMD14 PSMD6 PSMD8 PSMD9 PSME1 PSME3IP1 PSMG1 PSMG2 PSPC1 PTBP1 PTDSS1 PTGES2 PTH1R PTH2R PTMA PTP4A1 PTP4A2 PTPN3 PTPRB PTPRN2 PTPRT PTRH2 PTTG1IP PXDC1 QKI QTMAN R3HDM1 RAB11A RAB11FIP3 RAB13 RAB1A RAB20 RAB27A RAB2A RAB3B RAB5IF RAB6A RABGEF1 RAD23B RAD50 RAE1 RAI14 RALB RALGAPB RALGDS RAN RANBP1 RANBP6 RANGRF RAP1GDS1 RARS1 RARS2 RASA1 RASGRP3 RASL12 RASSF8 RBBP7 RBKS RBM12 RCAN1 RCOR3 REEP1 REEP5 REPS2 REX1BD REXO2 RFX4 RFX5 RGS1 RGS7 RHBDF2 RHEB RHOD RHOQ RIC3 RIDA RIMS1 RINT1 RIOK2 RIOK3 RIT2 RITA1 RMND1 RMND5B RNF103 RNF111 RNF113A RNF128 RNF4 RNF7 RNF8 RNFT2 RNMT ROBO1 RPA1 RPA3 RPE RPF1 RPGRIP1L RPL15 RPL26L1 RPL6 RPP30 RPP40 RPS21 RRAGA RRAGB RTCA RTN3 RTRAF RUVBL1 RWDD1 RWDD2A RWDD2B SAFB2 SAMD4A SAMM50 SAP130 SARAF SASH1 SC5D SCAF11 SCARA3 SCCPDH SCG2 SCG3 SCG5 SCIN SCN2B SCN8A SCRN3 SCYL3 SDC4 SDCBP SDHA SDHB SDHD SEC22A SEC22B SEC61A2 SEC61G SEC63 SECISBP2L SEH1L SEL1L SELPLG SEMA3F SEMA4C SEMA4F SEMA6D SEPHS2 SERGEF SERPINA3 SERPINB6 SERPINI1 SET SETMAR SEZ6L SF3B5 SGCE SH3BGRL SH3GL2 SHQ1 SHROOM2 SIAH2 SIGLEC15 SIRT3 SIVA1 SKP1 SLBP SLC12A7 SLC16A2 SLC16A6 SLC17A6 SLC1A1 SLC1A6 SLC22A3 SLC25A12 SLC25A14 SLC25A17 SLC25A32 SLC25A4 SLC25A46 SLC25A5 SLC26A6 SLC27A2 SLC27A5 SLC2A1 SLC30A5 SLC35A5 SLC35B1 SLC35E1 SLC35E3 SLC35G2 SLC39A9 SLC43A3 SLC4A1AP SLC6A12 SLC6A15 SLC7A5 SLC9A6 SLCO2B1 SLCO3A1 SLCO4A1 SLIRP SLITRK3 SMAD6 SMAP1 SMARCC1 SMARCC2 SMC3 SMIM7 SMIM8 SMYD3 SNAP25 SNAP91 SNAPC3 SNAPC5 SNRK SNRNP25 SNRPB2 SNRPC SNRPD3 SNRPE SNRPF SNTA1 SNU13 SNX10 SNX2 SNX3 SNX4 SOD1 SORCS3 SORT1 SOSTDC1 SOX10 SOX9 SP1 SP110 SPA17 SPATA7 SPATS2L SPCS1 SPINT2 SPSB3 SRD5A1 SRD5A3 SRP14 SRP54 SRP72 SRPRB SRRM2 SRSF6 SS18L2 SSBP1 SSBP2 SSPN SST ST3GAL5 ST6GALNAC5 ST8SIA3 STAB1 STAR STAT1 STAU2 STOML2 STRAP STS STX12 STX18 STX6 STX7 STX8 STXBP5L SUB1 SUCLA2 SUMO1 SUPT4H1 SUPT7L SURF2 SUSD4 SUZ12 SV2B SYMPK SYN2 SYNJ1 SYT13 TACO1 TAF4 TAF7 TAF9 TARBP1 TASOR TASP1 TBC1D19 TBC1D31 TBC1D9 TBCC TBCE TBK1 TBL1X TBL2 TBP TBPL1 TBX3 TCEAL2 TCERG1 TCF12 TCF7L1 TCP1 TDP2 TEAD1 TEP1 TERF2IP TES TFAP2C TFEB TFPT TGFB1I1 TGFBR3 THAP10 THBS2 THNSL1 THOC5 THYN1 TIE1 TIGAR TIMM10 TIMM17A TIMM50 TIMP1 TJAP1 TJP1 TLK1 TLL2 TLR5 TM2D3 TM7SF2 TM9SF2 TM9SF3 TM9SF4 TMEM120B TMEM126B TMEM135 TMEM14A TMEM160 TMEM168 TMEM177 TMEM183A TMEM186 TMEM208 TMEM209 TMEM212 TMEM230 TMEM33 TMEM35A TMEM50A TMEM59 TMEM59L TMEM70 TMEM94 TMEM97 TMOD1 TMOD2 TMSB15A TMX4 TNFRSF10B TNFRSF10D TNFRSF1A TNFRSF1B TNFRSF21 TNNC2 TNNI3K TNPO1 TNS1 TNS2 TNS3 TOB2 TOMM70 TOPBP1 TPD52 TPM1 TPRKB TRA2A TRA2B TRAPPC11 TRAPPC4 TRHDE TRIAP1 TRIL TRIM27 TRIM32 TRIM36 TRIM37 TRIM38 TRIOBP TRIP10 TRO TSC1 TSC22D4 TSG101 TSLIG3A TSNAX TSPAN13 TSPYL5 TTC13 TTC19 TTC28 TTLL1 TUB TUBA4A TUBB TUBB3 TUBB4B TUBG1 TUBGCP4 TULP3 TUSC3 TXN TXNDC15 TXNDC9 TXNL1 TXNL4A TXNRD1 TYRP1 UAP1 UBA5 UBA52 UBA7 UBC UBE2A UBE2D1 UBE2D2 UBE2E3 UBE2G1 UBE2N UBE2S UBE2V2 UBL3 UBL5 UBN1 UBQLN4 UBR7 UBXN2B UBXN8 UCHL1 UCHL3 UCHL5 UFC1 UFSP2 UNC5B UNG UPP1 UQCC1 UQCR10 UQCRC1 UQCRC2 UQCRFS1 UQCRH UQCRQ USE1 USO1 USP25 USP34 USP39 USP53 USP8 UTP11 UTP14A UTP18 UTP25 UXS1 VAMP4 VAMP7 VASP VBP1 VCAM1 VCAN VCPIP1 VCPKMT VDAC1 VDAC2 VEZF1 VLDLR VPS33B VPS35 VPS41 VPS45 VPS50 VPS53 VPS8 VRK1 VTI1B VWA8 WARS1 WASF1 WASF2 WASHC3 WASHC5 WBP11 WDFY3 WDHD1 WDR33 WDR37 WDR46 WDR70 WDR83OS WNK1 WSB2 WTAP WWC1 WWC3 WWTR1 XAF1 XK XPA XPC XRCC2 XRCC5 YARS2 YIPF5 YPEL5 YTHDF2 YWHAE YWHAZ ZBBX ZBTB11 ZBTB20 ZC3H7B ZC3HAV1 ZCCHC24 ZDHHC17 ZDHHC4 ZFAND1 ZFHX3 ZFP36L2 ZHX2 ZIC1 ZMYM4 ZNF160 ZNF222 ZNF226 ZNF23 ZNF239 ZNF248 ZNF358 ZNF394 ZNF395 ZNF41 ZNF415 ZNF444 ZNF529 ZNF611 ZNF706 ZNF75D ZNHIT3 ZNRD2 ZPR1 ZW10 ZWILCH ZWINT ZXDC
Column: Table_1.XLSX-Sheet1-RAD51C
Caption: CDEGs were screened under FDR < 0.01. The CDEG list can be seen in **Supplementary File 1**  The consistent differentially expressed gene list  Click here for additional data file

Paper: PMC6749152
